Paper: PMC7930386
Gene lists read by software from the paper's tables and supplementary files (Rummagene). Names were converted to human gene symbols, whatever the organism studied; row order is not kept.

Column: fimmu-12-609319.nxml--Gene
Caption: bought from the primer-synthesis company (Sangon, Shanghai, China). Sequences of primers were listed in **Table 1**  Information of primer sequencesIL6IL18IL1βNLRP3ASCcaspase1GSDMDGSDMEGSDMAGAPDH
Genes (7): GSDMA NLRP3 GSDMD GSDME IL6 IL18 GAPDH
